Paper: PMC9408950
Source: Rummagene, which extracts columns of genes from supplementary tables. Genes are given as human symbols even where the study used another organism, and not in the table's order.

Column: ijms-23-09371.nxml--Target
Caption: cases, in patients’ tissue or blood samples, we believe that these microRNAs listed in **Table 3**  Exosomal miRNAs from preclinical modelsMTMR3-TIMP2ARF6PTEN, DUSPc-MycCMTM7Ephrin-A3VE-cadherinIL-6, IL-17KDM6BPPP2CAPKM, GLUT1PTENSRCIN1
Genes (10): ARF6, CDH5, CMTM7, KDM6B, MTMR3, MYC, PPP2CA, PTEN, SRCIN1, TIMP2
